Source: Rummagene, which extracts columns of genes from supplementary tables. Genes are given as human symbols even where the study used another organism, and not in the table's order.

Genes (319): PTAFR, GABBR1, GABRA1, SLC18A1, CA11, GABRB2, KCNH7, NR0B1, GABRR3, SSTR3, FOLR2, OPRK1, SCN3B, OPRD1, SMPD1, FGF4, CACNA1G, GABRE, GNRHR, NISCH, RET, NNMT, DRD5, PPP3R2, TUBB, CHRNA10, CHRND, SCN2A, ASIC2, SLC12A3, SLC18A2, COMT, CHRNA6, HRH2, GLO1, STAT5B, RXRB, PSMD1, GABRG3, CACNA1I, GABRQ, CSF1R, SLC6A3, FYN, TBXA2R, SLC6A1, KCNMA1, ESR1, ATP4A, PSMB1, GUCY1A2, FOLR3, RXRA, ALDH1A2, HDAC9, RAF1, TXNRD1, ACE, KCNK6, GABBR2, ACE2, KCNA1, BCHE, MAOB, CHRNA1, SCN4B, GABRB1, TUBA4A, GABRA3, CA6, GABRP, SCN4A, GABRA6, CNR2, ADRB1, PDE6G, GRM1, BRAF, SCNN1B, SCN1A, MAP1A, KCNH6, CA9, NFKB1, KIT, MAOA, TACR1, TACR2, ADRA1A, GABRA5, SCNN1A, EDNRB, PLA2G2A, AQP1, CAMLG, SCN5A, EPHA2, MAP2, IMPDH1, CHRNA9, ABL1, ADK, IMPA1, CCND1, ADRA2A, ATP1A1, TYMS, SCN9A, GSK3B, MAPK3, CA5B, GRM5, FGF1, SSTR1, TLR9, CHRNG, ACAT1, PDPK1, GABRR1, DPP4, PLG, INPP1, CACNA1D, CHRNA5, TUBB1, MMP9, SCN3A, ADRB3, CA13, EGFR, TKT, NPPB, LCK, CACNA1A, MAPK1, RARRES1, CA10, CCKBR, CHRM3, GABRG2, PDE1A, DDR1, SCN11A, BCL2, CACNA1F, PPIA, SIGMAR1, PSMB2, TNF, CACNA1C, SSTR5, SLC7A11, KCNK1, CA2, SRC, DRD1, AHR, QPRT, PTGER1, CA4, DRD3, CA1, CACNA2D1, IMPDH2, CHRNE, VEGFA, RRM1, KCND3, TAAR1, FDPS, IL1B, ADRB2, GABRG1, PTGER4, NT5C2, CHRNA2, CASP1, ADRA1B, SLC12A1, CA7, JUN, CACNA2D2, CHRNB4, FLT3, GRM3, SSTR4, TLR7, PSMD2, CA14, AKR1C1, NTRK2, CHRNB1, KCNH2, GRIK1, LRP2, PGR, ALDH1A1, CA3, PTGER3, CA12, CA8, AKR1B1, HRH1, CACNA2D3, TNFSF11, CCKAR, HRH3, KCNJ11, SCN1B, CACNB1, SSTR2, CHRNA4, PTGR2, SLC6A4, OPRL1, IFNG, ELN, CHRNA3, ADORA1, P2RY12, HRH4, HMGCR, KCND2, CACNB3, CASP3, ACADSB, CHRM5, ADA, CA5A, CACNA1H, SLC6A2, ENPP1, ESR2, AKT1, ABL2, PDE6H, ABAT, NR1I2, DRD4, PDE3A, PDE5A, CHRNB3, PTGER2, GABRA4, SCNN1G, PSMB5, GJA1, TPMT, SCN10A, PGD, PDE1B, VCAM1, GRIA3, RYR1, SCNN1D, PDE4A, MTOR, GABRA2, PDGFRB, NAT1, CHRM1, GRIN2A, FGF2, CNR1, MPO, ALOX5, LHCGR, KCNQ2, CMPK1, GRIN2B, TACR3, NTRK1, NR3C1, ADRA2B, GABRD, CACNB2, EDNRA, OPRM1, GRM2, GABRR2, PPARD, DRD2, ASIC1, FGFR2, RXRG, PDGFRA, CHRNA7, CACNB4, KCNQ1, KCNE1, CACNA1S, GABRB3, LPA, ACHE, DHFR, CACNA1B, NR3C2, PPARG, CDH5, FKBP1A, KCNN4, CHRM4, CHRNB2, NDUFC2, ADRA2C, IKBKB, PTGS2, PLAT, GRIN3A, CHUK, IMPA2, ADRA1D, PDE3B, CHRM2, DCK, KCNQ3, HLA-DRB1, AGTR1, SCN2B
Column: psp201375x2.xls-Table_S4_Target_Description-Target
Caption: Click here for additional data file

Genes (131): GRIN3A, IKBKB, DRD2, DRD3, CACNA1C, CACNA2D2, PDE3A, PTAFR, ABL1, NR3C2, GABRB3, CACNA2D1, ADRA2B, HRH4, NR1I2, MT-CO1, CHRNA10, ACE, SLC6A2, GABRB2, GNRHR, CHRNA3, GABRA3, GABRA4, OPRD1, KCNA1, MTOR, GABRB1, ADORA1, CA9, GABRG2, ADRB1, EGFR, CA2, GRIN2B, ACHE, CHRNA2, PTGER1, GABRA5, GABRG1, GABRR2, TACR1, CHRM3, GABRG3, LCK, GABRR3, OPRM1, PTGER2, SCN1A, ADRA2A, SCN4A, KCNJ11, GABRE, PDE5A, CACNB2, SCN10A, DRD5, BCHE, RXRA, PTGER3, GABRA2, DRD1, PPARG, MAOA, GABRQ, SLC6A4, NISCH, CNR1, ADRA1A, HRH2, ALOX5, CHRNA7, CHRM2, DRD4, FDPS, CHRM5, HRH1, KCNH7, ADRA2C, KCNH2, SLC6A3, PGR, SCN5A, CCKAR, PDGFRB, CCKBR, ADRA1D, ADRA1B, ESR2, SLC12A1, CA4, SIGMAR1, ATP1A1, P2RY12, KCNH6, CHRM1, RXRB, CACNA1H, MT-CO2, CACNA1D, GABRD, ADRB2, CACNA1G, SLC12A3, RXRG, TBXA2R, AHR, GABRA1, GABRP, CACNA1B, ESR1, CHRNA4, KCNMA1, ADRB3, CHRM4, GABRR1, CA1, KIT, GRIN2A, PDE4A, AGTR1, CACNB1, HRH3, CACNA1S, ADORA2A, ATP4A, OPRK1, MAOB, GABRA6, DHFR, HMGCR
Column: psp201375x2.xls-Table_S5_Tinnitus-Targets
Caption: Click here for additional data file

Genes (96): KCNN4, CACNA2D1, ADRB2, GABRG1, SIGMAR1, PTGER3, GABRR2, SLC6A2, GABRB3, CHRM2, PTGER1, KCNMA1, IKBKB, MT-CO1, SLC12A1, SCN1A, RXRB, HRH1, RRM1, CA2, KCNJ11, GNRHR, GABRR3, OPRM1, ABL1, TACR1, GRIN2B, SLC6A3, ACE, PTAFR, MMP9, ADRB1, ADRA1D, CHRM3, HRH4, OPRK1, CA4, SCN5A, DRD5, CHRM4, DRD2, DRD3, CHRNA7, CCKAR, PDE5A, SLC12A3, PGR, TYMS, ADRA2B, HRH2, KCNH2, CCKBR, GABRR1, TBXA2R, PTGER2, GABRG3, GABRD, RXRA, GABRA1, ALOX5, CACNA1B, PPARG, GABRA3, RXRG, ADRB3, CHRM1, NR3C1, GABRA5, TUBB, CA1, KCNK6, CACNA2D2, ACHE, GABRA2, GABRG2, SLC6A4, GABRE, ADRA1A, GRIN2A, SCN4A, DRD1, ATP1A1, ADRA2A, CHRM5, MT-CO2, HMGCR, KIT, GABRB1, ADRA1B, GABRB2, OPRD1, DRD4, ADRA2C, GRIN3A, ADORA1, GABRP
Column: psp201375x2.xls-Table_S6_Hearing_Impaired-Target
Caption: Click here for additional data file

Genes (43): DRD5, SLC6A2, SCN1A, ADRA2B, CCKBR, HRH3, CHRM1, OPRK1, OPRM1, TBXA2R, DRD4, PTAFR, CA4, EGFR, DRD1, SCN10A, GABRA1, CHRM4, OPRD1, CHRNA3, CHRM3, SLC6A3, DRD3, CCKAR, ADRA1B, SIGMAR1, SCN5A, ADRA2A, ADRB1, CA2, SLC6A4, HRH1, CHRM5, ADRB2, DRD2, CHRM2, ADRA1A, GABRA2, GABRA3, HRH2, ADRA2C, TACR1, GABRA5
Column: psp201375x2.xls-Table_S7_Hyperacusis-Targets
Caption: Click here for additional data file

Genes (46): CHRM2, ADRA2C, PTGS1, SCN1A, CHRM3, SLC6A2, ADRA1D, NISCH, NR3C2, ESR1, CHRM5, DRD1, ADRA2A, TUBB, ADRA1B, MAOA, ESR2, ADRB3, ALOX5, PGR, SLC18A2, SLC6A3, CA2, OPRK1, HRH1, NR1I2, ADRB2, GABRA1, ADRB1, OPRD1, ADRA1A, MAOB, PTGS2, DRD3, DRD4, CHRM4, CHRM1, SCN5A, IKBKB, SLC6A4, SIGMAR1, ADRA2B, ATP4A, DRD2, CA4, OPRM1
Column: psp201375x2.xls-Table_S7_Depression-Targets
Caption: Click here for additional data file

Paper: PMC3910011
